Paper: PMC3615018
Gene lists read by software from the paper's tables and supplementary files (Rummagene). Names were converted to human gene symbols, whatever the organism studied; row order is not kept.

Column: pone.0060113.s003.docx-0-Analyte
Caption: dose, precision, cross-reactivity, linearity, spike-recovery, dynamic range, matrix interferences, freeze-thaw stability and bench-top stability (**Table S3**)  Validation results for the SMA-MAP panel. Assays for CD93, ENG, ERBB2, and IGF1 had minor issues with cross-reactivity or dilutional linearity that are ameliorated with dilution modification still within assay dynamic ranges. CLEC3B measurements were imprecise when analyte levels were close to the lower limit of quantitation. CLEC3B spike recovery could be reduced due to the antibodies binding both monomeric and tetrameric forms in the matrix while using a monomeric assay standard. Plasma samples for CCL2, CLEC3B, and ERBB2 were unstable at room temperature for >4 hours. Matrix interference measures were conducted with spikes of up to 500mg/dL hemoglobin or triglyceride, or 20 mg/dL bilirubin. Dilutions tested were 1∶10, 1∶20, and 1∶40. Freeze thaw values shown are from the third freeze thaw cycle. Antigen stability range represents the signal present with sample storage for 2 h at 4°C to 24 h at room temperature. *Indicates that there was 20% interference when COMP is present with THBS4; the analytes are known to bind in vivo.(DOCX)  Click here for additional data file
Genes (24): DPP4 ENG COMP CTSD CRP IGF1 SPP1 CHI3L1 MB ERBB2 PGF LEP PEPD APOB CLEC3B THBS4 CCL2 LUM CD93 FBLN1 IGFBP6 CFH AXL TNXB

Column: pone.0060113.s002.docx-0-Unnamed_1
Caption: near or below the lower limits of quantitation or detection and known biological relationships (**Table S2**)  Top 35 and other analytes in the pilot MAP. The top 35 analytes selected via multivariate modeling for testing with the PNCRN NHS samples are listed with details on which analysis they were identified as hits (origin), whether they are motor regressors (MHFMS+), whether they regress to SMN2 copy number (#), SMN protein levels, quantity of SMN2 full length transcript, SMN-full length transcript, SMN delta7 transcript, or total SMN transcripts. The other 91 analytes assessed are also listed.(DOCX)  Click here for additional data file
Genes (106): ANG PLOD1 VTN IL2 TG TNFRSF11B MMP2 CFH TEK FLT1 VWF IL10 GLO1 DPP4 CCL26 INS SHBG MIF KLK5 CSF2 APOA4 XCL1 ANGPT2 LEP IL16 BRD2 IGFBP6 LPA COMP SERPINE1 PLAT CTSD MMP10 PEPD S100A4 TNFRSF1B CXCL13 MMP1 CXCL5 IL4 FBLN1 CCL24 LUM IL2RA CLEC3B AXL TNFRSF1A ERBB2 CDH13 ACE PRL BCL2L2 FABP4 ENG EZR CHI3L1 CCL4 ADIPOQ CXCL8 THPO IGFBP5 IGFBP2 MMP7 IL15 SPP1 CSF1 HGF THBS4 IL7 RETN CCL16 BDNF VCAM1 CCL2 PGF TGFB1 IL13 CRP IGFBP1 CD5 LGALS3 A2M CCL5 TNFRSF10C SERPINA7 CCL22 GSN PPY KITLG MB ERBB3 MICA MMP9 IGFBP4 B2M IL5 HSPD1 LTA APOB IL3 IL1A CD93 TIMP1 IL18 IGFBP3 TNXB
